Paper: PMC7049409
Source: Rummagene, which extracts columns of genes from supplementary tables. Genes are given as human symbols even where the study used another organism, and not in the table's order.

Column: 2419163.f1.xlsx-Sheet1-CeSymbols
Caption: Supplementary Table 1: the details of the ceRNA network  Click here for additional data file
Genes (90): ACTA2 ACTL8 ADAM20 ALDOC ALMS1 BSPH1 C19orf81 C1QTNF5 C20orf96 C9orf85 CA14 CCDC167 CCDC28B CCKAR CD1A CDC45 CFAP107 CFHR4 CHCHD6 CHD1L COPB2 COX5A COX7B CSAG1 CUL9 CYB5A DLGAP5 DNAAF2 DRC10 ERICH6B FAIM FAM184A FXYD4 GABARAP GARIN4 GLMP GMPR2 GPHRB GPR183 GRP HSD17B7 IARS2 IFI30 IL18 ITLN2 IWS1 KRT83 LGALS3 LMOD2 LRP5 LUZP4 LY6G5B MAEL MALRD1 MFAP2 MLH1 MNDA MON1A MYDGF NABP2 NAGK NPHS1 NPY NSA2 OPTC PDIA5 PGD PHGDH PRR4 PTH1R RMDN2 RPL36AL RSPH6A RUVBL2 SERPINA11 SIGLEC15 SLC35G2 SLC45A1 SMPDL3B SPPL2C STOX1 TACO1 TAF13 TMSB10 TRIML2 TUBG2 UBE2U UNC50 ZG16B ZMYND12

Column: BMRI2020-2419163.nxml--Gene_symbol
Caption: them, Table 3 shows 25 upregulated circRNAs and 26 downregulated circRNAs are described in **Table 4**  26 downregulated circRNAs in patients with AP (FDR, false discover rate; FC, fold change)NCAPHATXN2MED27MAPKAP1DBPLIN54BACH2PCNXL2YES1SUMF1ATAD5ABHD12HOMER1TTBK2COX5AKLHDC4DCTDING5RCAN3XLOC_008000CEP192ATP9BCHPT1ZBTB44
Genes (23): ABHD12 ATAD5 ATP9B ATXN2 BACH2 CEP192 CHPT1 COX5A DBP DCTD HOMER1 ING5 KLHDC4 LIN54 MAPKAP1 MED27 NCAPH PCNX2 RCAN3 SUMF1 TTBK2 YES1 ZBTB44
